Paper: PMC5882251
Source: Rummagene, which extracts columns of genes from supplementary tables. Genes are given as human symbols even where the study used another organism, and not in the table's order.

Column: colip-29-116.nxml--Annotated_genes
Caption: between various CpG sites and blood lipid levels across different ethnicities (Tables 1 and **2**)  Epigenome-wide association studies of DNA methylation and lipid phenotypes or lipid related diseasesCPT1AaABCG1aDHCR24aSARSSLC1A5SREBF1aSOCS3aTXNIPaMYO5CSBNO2PRR5LAPOA5LPPLY6G6ESMARCA4KLF13UFM1VPS25HOXA3SYNGAP1aPHOSPHO1aSPRY4NFKBIEPIKFYVESLC7A11aPHGDHIGFBP5MYLIPaCACNA2D3aRPS6KA2FSD2STK39CRHR2ZNF771LIMD2
Genes (22): APOA5 CRHR2 FSD2 HOXA3 IGFBP5 KLF13 LIMD2 LPP MYO5C NFKBIE PHGDH PIKFYVE PRR5L RPS6KA2 SBNO2 SLC1A5 SMARCA4 SPRY4 STK39 UFM1 VPS25 ZNF771
